Paper: PMC3595680
Gene lists read by software from the paper's tables and supplementary files (Rummagene). Names were converted to human gene symbols, whatever the organism studied; row order is not kept.

Column: TSWJ2013-675898.nxml--Unnamed_4
Caption: We have summarized all the strategies from Sections 7.1 and 7.2 in **Table 2**  Complement system-based therapeutics. The clinical situation, principle of anticomplement therapy, and complement-based treatment are detailedMBL2FCN3C1QA, C1QB, C1QCMASP-2C1R, C1SC2CFDCFIC3C4A, C4BC5C6C7C8A, C8B, C8GC9CFPCFHITGAL, ITGAM, ITGAX, ITGB2CD46
Genes (14): C2, C3, C5, C6, C7, C9, CD46, CFD, CFH, CFI, CFP, FCN3, MASP2, MBL2
